Gene lists read by software from the paper's tables and supplementary files (Rummagene). Names were converted to human gene symbols, whatever the organism studied; row order is not kept.

Genes (6): ABCC4, ABCG2, SLC22A8, SLC47A1, SLC47A2, SLCO4C1
Column: fphar-12-746208.nxml--Protein
Caption: basolateral membrane and apical membrane of renal proximal tubular cells, which are shown in **Table 1**  The main drug transporters on the proximal tubular cellsSLC22A6SLC22A8SLCO4C1SLC22A2ABCB1ABCG2SLC47A1SLC47A2SLC22A11ABCC2ABCC4

Paper: PMC8666590
